Paper: PMC4945904
Source: Rummagene, which extracts columns of genes from supplementary tables. Genes are given as human symbols even where the study used another organism, and not in the table's order.

Column: srep29690.nxml--Genes
Caption: length, variable sites, parsimony-informative sites, mean nucleotide composition, and transition/transversion ratios are provided in **Table 1**  Characterization of datasets used in this studyTCombined dataATP6ATP8COX1COX2COX3CYTBND1ND2ND3ND4ND4LND5ND6
Genes (14): MT-ATP6, MT-ATP8, MT-CO1, MT-CO2, MT-CO3, MT-CYB, MT-ND1, MT-ND2, MT-ND3, MT-ND4, MT-ND4L, MT-ND5, MT-ND6, TBXT
